Gene lists read by software from the paper's tables and supplementary files (Rummagene). Names were converted to human gene symbols, whatever the organism studied; row order is not kept.

Genes (150): TRAT1, GIMAP4, ADAMDEC1, NR1H3, HLA-DQB1, CARD11, DENND1C, HLA-DPA1, BLNK, IFITM1, IL4I1, CD8A, CXCL9, MRPL15, ADA2, CCDC170, C2, CD3D, IKZF3, PSMB8, IKZF1, HLA-DRB1, SAMHD1, IL12RB1, DAPP1, LILRB4, TBL1X, MLKL, TMEM200A, CD38, SIGLEC1, GIMAP5, ITGAL, CYBB, C1QC, HLA-DMA, FCGR1A, VAV1, IL21R, THEMIS, HLA-DRB5, CDCA7, DOCK2, HLA-B, PTGER4, HAVCR2, MS4A6A, APOL4, ELMO1, HLA-DRA, GZMA, APOL1, IL10RA, FCGR3A, RNASE6, GPR174, GZMK, SAMD9L, ITGAD, AIF1, CIITA, CCDC59, PRDM1, KCNA3, TRIM22, HLA-DMB, GATA3, JCHAIN, FYB1, TRMT10B, GIMAP1, APOL3, CD28, SLC25A37, UBA7, HLA-C, ADGRG5, TNFAIP8, APOL6, GBP4, GBP3, TLR8, GBP1, SLAMF6, IDO1, CD72, IRF8, GIMAP6, PSD4, PLAAT4, PSMB9, TLR7, ANKRD22, PARP15, IL2RA, TAP1, GBP5, C1QB, CRYBG1, CD3E, HLA-DPB1, FASLG, BTN3A3, LY9, GPR65, P2RY8, SLC15A3, IL7R, C1QA, CD2, FGD2, NLRC5, ZFP82, KATNBL1, CD6, TXK, CCR2, GBP2, HLA-DQA1, CTSW, CD74, FCRL6, MYO7A, ADAM28, CARD6, TMEM37, CD4, TFEC, LAG3, WDFY4, CSF1R, HLA-DOA, FOLR1, CD40LG, CXCL13, HLA-E, LCK, LILRB1, NCKAP1L, RASAL3, TNFSF10, SP140, CCR5, HLA-F, CD84, GAB3, AOAH, LAX1, GIMAP2, SLAMF8
Column: 40478_2025_1978_MOESM3_ESM.xlsx-GENE_LIST-SYMBOL

Paper: PMC11998309
